Paper: PMC13565933
Gene lists read by software from the paper's tables and supplementary files (Rummagene). Names were converted to human gene symbols, whatever the organism studied; row order is not kept.

Column: v1.xml-Table_1-Gene
Genes (5): CDKN2A KRAS MEAK7 SMAD4 TP53

Column: v1.xml-Table_2-Gene
Genes (20): ARFGEF1 BRD8 CARS1 CDCP1 CTTN EFNA5 GSS KBTBD2 KCMF1 KDM2A MTIF2 OPA1 PALB2 SFN SFXN1 SMARCA4 SRD5A1 STAU1 STK24 TUFT1

Column: v1.xml-Table_5-Gene-2
Genes (10): ATP6AP1 ATP6AP2 ATP6V0C ATP6V0E1 ATP6V1A ATP6V1C1 ATP6V1D ATP6V1G1 ATP6V1H RNASEK
